Paper: PMC10058615
Source: Rummagene, which extracts columns of genes from supplementary tables. Genes are given as human symbols even where the study used another organism, and not in the table's order.

Column: pathogens-12-00456.pdf-0-Gene
Genes (12): IL17F, CARD9, MAPK8, TRAF3IP2, IL17RC, IL12B, IL12RB1, STAT3, STAT1, PGM3, IL17RA, AIRE
